Paper: PMC8385107
Source: Rummagene, which extracts columns of genes from supplementary tables. Genes are given as human symbols even where the study used another organism, and not in the table's order.

Column: 41467_2021_25354_MOESM7_ESM.xlsx-Sheet2-Unnamed_12
Caption: cells were next assessed. Most of the exploratory mechanistic studies were performed in the **4**  Supplementary Data-4
Genes (10): ACSL1, LDLR, FABP5, ACSL3, SCARB2, ACSL4, SCARB1, ACSL5, CD36, ACSL6

Column: 41467_2021_25354_MOESM4_ESM.xlsx-Sheet1-Supplementary_Data_1
Caption: stripped (CFS, left) and complete serum (FBS, right), followed by the treatment with vehicle (0.**1**)  Supplementary Data-1
Genes (7): HMGCS1, SOAT1, LDLR, ABCA1, ABCG1, HMGCR, FASN
